Source: Rummagene, which extracts columns of genes from supplementary tables. Genes are given as human symbols even where the study used another organism, and not in the table's order.

Genes (15): FLNB, TOMM20, CTSB, CCDC6, CHFR, SLCO2A1, SH3RF2, JMJD6, TUSC1, MPPED2, PLCG2, ERP29, MBIP, SLC7A11, MYO6
Column: 41598_2020_73675_MOESM1_ESM.docx-3-Gene
Caption: and smoking and alcohol habits of 250 OPSCC patients and 250 controls in Table **S1**  Supplementary Information

Paper: PMC7550560
